Source: Rummagene, which extracts columns of genes from supplementary tables. Genes are given as human symbols even where the study used another organism, and not in the table's order.

Genes (27): COL7A1 GALNT16 RIN1 HOXA9 PLEKHG4 PODNL1 PLEKHA4 SULT1A3 BDNF IGF2BP1 RAP1GAP TES TBXA2R EPHX2 CPNE7 HOXA11 HSD17B6 CFD RAI14 IL33 TSPAN13 CA12 SELENBP1 SPAAR EGFL8 HSD17B14 ABHD14A-ACY1
Column: ijms-25-00437.nxml--DEG
Caption: found in ABD-enriched loops and 7 were found in GF-enriched loops (Figure 5B and **Table 2**)  List of WHR-SNPs overlapping with loop anchors found in both subcutaneous adipose tissue depotsGene NameLASTRPPLSBF2RNU6-283P-FGFR3P1MAST3AMPD3

Genes (42): ECE1 ZNF778 ZFP36L1 BZW2 PARP3 GORAB RAI14 HOXA4 TNXB C19orf53 CLU IL33 PBX2 HMG20B CTSF HOXA5 STAT2 GIPC3 FAM221B PI4KB BDNF MAPK3 HRAS CS TREX1 FBXL8 SKAP2 ZNF114 PFKFB4 RNF41 RAD51B EMP3 CNPY2 CFD SYNGR4 ATF6B HOXA2 CHMP1B CAV1 PRRT1 YJU2B SPG7
Column: ijms-25-00437.nxml--Unnamed_9

Genes (46): ECE1 HOXA7 RPL29 COL7A1 NANOS3 GPSM3 TBXA2R PSMB4 PHRF1 RBM4 RAD1 PCBP4 IL33 TIMELESS SPG7 GRWD1 WDR18 GPR62 TSPAN13 STAT2 FHOD1 ZFP36L1 IMPA2 ABHD14B HRCT1 HOXA9 TOB1 CYTH2 EMP3 METTL15 RAI14 CAV1 PRRX1 SLC26A6 SCARA3 PFKFB4 DUSP7 GNAL HOXA5 HOXA10 SPRYD4 UCN2 KDELR1 ACY1 RPL13 LACTB
Column: ijms-25-00437.nxml--Unnamed_14

Paper: PMC10778978
